Paper: PMC5516996
Gene lists read by software from the paper's tables and supplementary files (Rummagene). Names were converted to human gene symbols, whatever the organism studied; row order is not kept.

Column: pone.0180873.s001.xlsx-Sheet1-Symbol
Caption: repair, cell cycle regulation, and cell fate, plus housekeeping genes (gene list provided as **S1 Table**)  280 genes in the Targeted RNA Seq (TREx) assay.(XLSX)  Click here for additional data file
Genes (265): TSC2, DDB2, PNKP, DNMT1, CDKN1B, PMS2, XRCC4, ATR, CHORDC1, TUBB3, BDNF, MIB1, PCBP4, NEFH, NEIL3, ERRFI1, MCM5, PTTG1, DRAM1, SMAD1, MSH5, CCNA1, BRIP1, RPRM, CASP7, CDKN2A, APAF1, EPHB1, CFLAR, SMC1A, CCNG2, ERCC5, SLC38A1, CDK2, BBC3, BRCA1, DCX, NES, XRCC6, TRAF2, ESR1, IGF1R, NFKB1, CCN2, MAPK1, EOMES, ERCC1, BUB1, MUTYH, TGFB1, TDG, PIM2, CHEK2, KRAS, PRKDC, BCL2, LIMK1, ATXN3, EGR1, TNF, IL6, RACGAP1, TSC1, NUMBL, HDAC1, PTEN, CCNO, TNFRSF10B, HUS1, YWHAE, NTHL1, TNFRSF1B, KDM1A, SMUG1, SMAD2, PDE4B, ERCC2, CDC20, PARP2, PMS1, PYCARD, EZH2, CLDN11, BID, RAD23B, CDK7, XRCC1, CCK, POLH, NOD1, CASP6, PAX6, MSH3, XAB2, TREX1, CDC25C, GAD2, MLH3, PPP3CA, IL10, MAPK7, PRKCA, JAG1, ANAPC16, DLX2, LAMA4, PTBP1, TUBB1, DDB1, SMAD4, CCNF, CASP1, CIDEA, PARVB, SESN1, PPP1R13B, JUN, XPC, CASP9, HSP90B1, XRCC3, EI24, SLC1A1, RB1, ATM, GFAP, REST, CDCA5, NEIL2, CDC25A, E2F3, RELA, SIRT1, SST, POLB, MYC, BCL2L10, DMC1, TRPS1, CALB1, BIRC5, ERCC8, CDC6, CCNH, CCNB1, PARP8, PCNA, WT1, RAD17, FAS, FOXO3, MACF1, BTG2, MLH1, APEX2, FADD, CORO1A, UGDH, GADD45A, MDM2, MSH6, PRC1, XRCC2, CDC7, ACTL6A, CARD6, CDK4, SESN2, CASP8, RAD21, SYP, TNFRSF1A, DLK1, TADA3, SLK, MPG, POLL, BAX, CAMK1, HMGA2, KAT2B, EXO1, MKI67, GML, LAMC1, MMS19, CRADD, DLX1, RAD54L, E2F1, FEN1, MRE11, POLD3, STAT1, FOXP1, HES1, CD40, MCM3, RPA3, MCL1, IFNB1, ERCC6, XIAP, WEE1, XPA, CDCA8, RAD23A, VIP, STAG1, MCM2, RAD50, SPHK2, MDM4, CD27, PARP3, CASP14, FOXM1, BRCA2, HK2, CALB2, CHEK1, ADGRB1, RPA1, CDKN1A, SMOX, CDK6, BCL2L1, ERCC4, CCNE2, RAD52, CASP2, ERCC3, LHX2, MAD1L1, RAD51, NEIL1, MSH4, CCND1, PARP1, SOX9, CASP4, MYOD1, RAD51C, MSH2, CASP3, CREBBP, PPIA, LIG3, VEGFA, PPM1D, CDK1, CCNB2, GAD1, PMAIP1, BIRC2, PTGS2, NF1, BNIP3, NR2E1, FOS, PITX3, MCM4, DNMT3A, LIG4, API5
